Paper: PMC12611451
Source: Rummagene, which extracts columns of genes from supplementary tables. Genes are given as human symbols even where the study used another organism, and not in the table's order.

Column: JDN-85-0.nxml-TABLE_1-SFARI_gene; JDN-85-0.nxml-TABLE_2-SFARI_gene
Genes (5): CREBBP, SRSF11, TBL1X, NOTCH1, PSMD11
